Paper: PMC5457492
Gene lists read by software from the paper's tables and supplementary files (Rummagene). Names were converted to human gene symbols, whatever the organism studied; row order is not kept.

Column: ncomms15403-s6.xlsx-Table_S6-Gene
Caption: Supplementary Data 5Cell essential genes in HT29 or MIAPACA2 cells identified using MEGeCK and CRISPRi proliferation changes
Genes (622): EPOP, TAF2, MNT, ASH2L, UTP20, INTS15, SNRNP200, ZBTB17, UBA1, MED12, WDR77, SKA1, SACM1L, DARS1, NUP133, ATP5F1A, PELO, SKP1, PSMC3, RRS1, PPP1R15B, HYOU1, FNTB, EIF4E, FAM91A1, RPS23, RBM8A, RPL8, NOM1, TRAIP, PSMB1, DHX15, PSMD8, HEATR1, HUWE1, U2AF2, BCAS2, MRPS18A, ATP6V0B, SART3, SNW1, GFER, RPL15, NMT1, RPL10, RND2, EIF1AX, BIRC5, HINFP, ATP6V0C, EIF3I, TBP, NUDT21, COPB1, MRPS31, DNM2, MARS2, WDR59, RPL28, MRPS10, TUBGCP3, RABGGTB, NAA25, KLF5, GFM1, ALDOA, GNB1L, PSMC4, CDK1, NPLOC4, EIF3D, POLE2, SEPTIN7, LSM11, ATP6AP2, KIF23, RPL5, BARD1, PPP4C, DDX55, SDAD1, GRHL2, NOP58, PSMB3, DONSON, ARPC4, TMED2, POLR3E, SHQ1, MED30, SP1, HNRNPU, TRMT112, SLC7A1, RAD9A, CHMP6, PCID2, LPO, POLR2E, RPA3, NUP153, TOMM22, PSMG4, UNC119, COPS4, CSNK1A1, CHD8, EBNA1BP2, LONP1, IARS2, PRPF38B, PFN1, SMU1, XAB2, CCT8, GPN3, URB1, NCKAP1, TUBG1, PSMA5, UTP3, AGPAT2, MFN2, HNRNPC, SLC39A10, RPS20, ARMC7, RPL7A, TRIR, HIKESHI, PRMT1, ACTR3, DPAGT1, NXF1, CHAF1B, DDX49, DDX21, MED9, BRF1, DHX33, GTF3C1, HNRNPK, SNRPF, ANKLE2, CIAO3, RPL37, RPP38, YARS1, CRCP, HNRNPL, GTF2E2, PSMD6, STIP1, SCD, VMA22, KARS1, BDP1, PUF60, PSMA4, SF1, RPL3, AFM, SNRPD1, TBL3, ANAPC4, PPP1R12A, PPWD1, CMPK1, SOD2, RBM17, IARS1, TCF7L2, NDOR1, RPS13, HSPE1, CNOT3, WDR73, NMD3, RNF113A, CCT2, POLR3A, USPL1, SNRNP25, PSMD2, RPL38, ABT1, ELP1, KNL1, GET3, ABCB7, BRCA1, AIFM1, ATP5PB, GNL3, LARS2, TRAPPC1, PDZK1, EIF2B2, MAX, PRIM1, SF3B4, EIF4A1, TRAPPC9, PSMB7, NOP16, PFDN5, PRPF8, HAUS4, KIF18A, RPL18, COPS3, EIF3G, SNAP23, EXOC8, COG4, SMARCA5, SAP30BP, CTDP1, CHEK1, KCTD10, UFM1, NVL, ATP2A2, GPKOW, UBR4, NEDD1, HAUS8, SUPV3L1, RANGAP1, ZDHHC8, CCT4, NKAP, ISG20L2, INTS9, METTL1, GTF3C5, DTYMK, SNRNP40, AHCTF1, PHB1, NPAT, ACTL6A, PIGS, POLR3B, PIGW, DMAP1, VPS25, DNLZ, GTF3C4, WDHD1, CRNKL1, DAD1, MRPS21, CPSF3, VPS33A, UPF1, TRIB1, ATP2B1, SNAPC2, IGBP1, POLR2K, ARFRP1, SF3A3, ATP6AP1, RAB10, TAF1, ATP6V0D1, MAD2L1, DBR1, SF3A2, SASS6, TEDC2, PLK1, VPS28, PRPF6, PES1, GTPBP4, SF3B1, AURKA, RSL24D1, DHX36, POLR3H, CDC16, RSL1D1, LARS1, TEX10, ATP6V1H, GINS2, PCF11, RRP9, TSEN54, PSMB5, NSMCE2, EIF6, SF3B5, KBTBD2, COG3, CDC23, SMC1A, PTPMT1, ATP5ME, ACO2, TEDC1, IMP4, PSMA7, TTF1, NBAS, EEF2, PKMYT1, PSMD7, NOL8, NOL6, RMP64, DENND3, ECD, SSRP1, RPS4X, MRPL28, BMS1, EIF2S3, SFPQ, NFYC, SLC25A28, FOXA1, VPS45, PMPCA, YEATS4, RPS14, SNUPN, CCT3, ACTR2, GPX4, NAA30, E4F1, POLR2D, NUP85, CENPL, CEBPZ, CENPM, GLE1, RFC4, SMC3, VCP, EXOSC4, RPL24, UFD1, HSD17B10, GEMIN4, CCNA2, MRPL21, MFAP1, DDX24, GPR61, LIN52, MED4, DPH3, CIAO2B, CSTF3, RPL19, DCAF1, RPL37A, DCAF13, SYMPK, HSPA8, CHMP2A, ELOC, SSU72, IPO13, POLR3K, INTS8, VRK1, PCNA, PAK1IP1, RACK1, RPS11, NFS1, RANBP1, GINS4, RPL27A, RPL36, MRPL23, RPS5, COPE, GINS1, NLE1, PTPN23, POLD3, RPS21, DDX41, RRAGC, AFG2B, PRIM2, EIF1, EXOC7, THAP11, NOP2, RPL30, IPO11, POLR2C, TSR1, BUD31, HSPA5, RPS19, MAL2, COPA, THG1L, ARIH1, MCM7, AP2S1, ISCA2, DET1, HSCB, UXT, DNAJC8, SRP54, THAP1, SEC61A1, UTP14A, POLR1B, MCM4, STRAP, NAA20, HCFC1, NARS2, RFC5, RPAIN, HAUS1, OSGEP, MED8, UBE2N, PREB, EIF3A, HDAC3, MED19, GINS3, MCM3AP, DYNC1H1, STXBP3, SPC25, MRPL18, PARS2, PSMD12, RPA1, TYW2, HTATSF1, CAPZB, SMC2, DHX35, WDR74, PHB2, PPARG, RPL23, NSMCE1, ATP1A1, SRP9, ST3GAL1, NOC4L, CABIN1, CHORDC1, MED6, CFAP298, COPB2, DDX5, TRPS1, CLASP1, NUS1, NOP56, PCBP2, WDR82, PSMD14, BRF2, PPP1CB, ARCN1, DGCR8, DDX56, STAG2, HARS1, DUT, PDCD2, RPS3, LSM4, RPS16, EIF3B, PTK2, SEH1L, PMPCB, EIF2B4, MRPL53, PPP6C, WDR3, MBTPS2, DHDDS, LAS1L, TUBE1, TAF8, USP39, PHF12, EP400, HNRNPM, KTI12, NRF1, PTMA, MED21, MED14, TAF1B, FDPS, TRMT5, RPA2, ALG14, EIF2B5, TUBD1, SNF8, NIP7, EXOSC8, NDUFB9, PRPF31, UBA5, RAE1, INTS2, LSM7, RIOK1, WDR83, SS18L2, EXOSC10, GUK1, COASY, POLR1C, CDC5L, VPS13D, GEMIN5, PFDN2, NCBP1, POLR2A, TCP1, RPL31, RUVBL2, RARS2, TRIAP1, RPS24, RBBP4, RBM25, SMC6, NUP93, MED27, PSMD1, CPSF2, WASF2, GAPDH, TUT1, CDC20, PTPA, SLC7A6OS, MRPL39, EIF2S1, RBX1, CHMP7, UROD, INTS6, UBE2I, AFG2A, SUPT6H, EXOSC2, ESPL1, NUMA1, RPL12, UBE2C, DHPS, NGDN, BUB3, PSMA6, RBM39, MYC, MRPL36, RAD51, WDR12, WARS2, GNL2, STX18, ANAPC2, PRPF19, WDR43, ROMO1, RBBP6, FARSA, ENO1, MRPL47, MYBL2, WDR75, AASDHPPT, POLR1E, SLA, KPNB1, RABIF, UBE2M, PA2G4, TOP2A, USO1, RPL11, PSMC2, METTL14, TPX2, PDRG1, RPP14, TXN, SNRPD3, NCAPG, NAE1, HYCC2, CDH1, RUVBL1, UBA52, PDCD11, ZBTB7A, UBA3, LTV1, MED7, CIAO1, TAF5L, EWSR1, PSMD3, FXN, WDR33

Column: ncomms15403-s3.xlsx-Table_S3-gene; ncomms15403-s9.xlsx-Reads_6K_lib-gene
Caption: Supplementary Data 2CRISPRi and CRISPRc mediated proliferation changes 21 DPI with a tiling pooled sgRNA library in 4 cancer cell lines
Genes (261): RPLP2, RPL26, REM1, RPS3A, EIF2B2, VCP, RPL8, PHF5A, NDRG1, POU5F1B, ZNF780B, DDX51, INTS9, TSC2, LRATD2, DLL3, KIF3B, RPS17, RBM17, ZNF780A, CISD3, POLR2D, AKT2, POLR2I, CCND1, VPS53, PIP4K2B, OC90, MLLT6, MYC, PHB1, RPL27, PRPF19, SOCS7, U2AF2, USP39, RPS24, RPA2, CHMP2A, FLT3, RPL12, RPS15A, HNF1B, DUSP14, CCND3, SF3A2, POFUT1, CCT3, CCNP, ARHGAP23, SDAD1, MAP2K1, GPR179, RPL10A, C17orf78, SRCIN1, PSMD11, KIT, CLC, RAN, PCNA, RPL18A, EIF4A3, FBXO47, CYRIB, TADA2A, RPS14, DEFB118, SF3B3, CCN4, POLR2F, ZNF583, MDM4, ACACA, POLG, RPL37A, POLR2A, RPL14, EZH2, EID2B, EEF1A1, ERBB2, RPS26, RPL7A, TP53, SNRPB, PPP2R1A, RPL4, RPL23, PRPF18, DHRS11, SNRNP200, PSMA2, SYNRG, YY1, TPX2, FBL, SQLE, TUBB, LGALS13, FCGBP, TM9SF4, POLR1C, SLA, RPS15, NRAS, LHX1, FTSJ3, CDC5L, ADCY8, PSMD6, RPL32, RPL35A, GATA2, RPS9, HCK, PSMA4, MDM2, COX4I2, MRPL45, DEFB119, ZNF572, EIF3D, TTLL9, RPL36, PSMB3, KCNQ3, EPOP, BCL2L1, ST3GAL1, PUF60, SNRNP70, RPS13, PAF1, VPS54, RPL10, SAMD4B, DYRK1B, RPS7, FOXS1, PIK3CA, TIE1, GGNBP2, WDR5, PSMA3, MAP3K10, EIF3H, C19orf47, PSMC2, CCND2, RPN2, MAPK1, HNRNPU, EGFR, DEFB123, PCGF2, ZFP36, PSMA1, MYO19, SF3B4, HM13, HPRT1, SPOP, CCT4, WASHC5, PPP1R12C, SMC2, TCF7L2, EIF3G, CCT8, TRIB1, RPA1, RPL5, MYLK2, RPLP0, ASAP1, RPL18, U2AF1, TG, CTNNB1, PSMC4, PSMD7, CCT7, DYNC1H1, PLEKHG2, LUC7L3, SMU1, RRM1, RPL7, TIMM50, LASP1, USPL1, DUSP15, DEFB121, ZFAT, PIGW, BRAF, BMP8A, AATF, RPL37, KRAS, RPL13, CPT1B, RFC4, TTC9B, DNAAF11, TUBGCP3, RPL6, MED29, DDX52, PHF20L1, NSMCE2, RPS27A, MRM1, RPL11, ARCN1, GMFG, ZNF546, RPTOR, NUP93, GSDMC, TMEM71, LSM4, EFR3A, HEATR1, EEF2, XKR7, CWC25, HPGD, SEC24C, RPS16, PSMB2, PSMD2, PSMD1, CLTC, SNRPD2, PLAGL2, RPS11, NAPA, SRSF2, PRPF31, EFTUD2, RPL13A, ID1, SF3B5, EID2, RPL31, RPL19, SUPT5H, KPNB1, LGALS14, RPL34, HRAS, GNAS, CBL, EIF3A, LGALS16, ZNHIT3, ASXL1, TSC1, PDRG1

Column: ncomms15403-s11.xlsx-Table_S1-Gene; ncomms15403-s2.xlsx-Table_S2-Gene; ncomms15403-s7.xlsx-Reads_Rescue-Gene; ncomms15403-s8.xlsx-Reads_Proliferation_5K-Gene
Caption: Supplementary Data 10Raw read count of CRISPRi genome wide proliferation screen in HT29 and MIAPACA2 cell lines
Genes (33): DHPS, RPL19, POLR2D, BRAF, RPL8, POLR1C, HPRT1, CDK4, MTOR, KRAS, MAP2K1, TP53, HNF1B, EP300, CTNNB1, U2AF1, PIK3CA, RPL4, RPTOR, APC, TCF7L2, PSMD2, NFE2L2, MDM4, ERBB2, NAMPT, STK11, MYC, SMARCA2, MDM2, EGFR, RPL5, PCBP1
